Paper: PMC8701978
Gene lists read by software from the paper's tables and supplementary files (Rummagene). Names were converted to human gene symbols, whatever the organism studied; row order is not kept.

Column: genes-12-01843.nxml--Patient_ID
Caption: In **Table 4**  Co-occurrence of variants in ALS-associated genes in each patientP1NEK1P2GRNP3FIG4P4SPG11VAPBPON1P5PFN1APEX1P6P7SETXFUS
Genes (12): SLC10A7, VAPB, SPG11, GRN, NEK1, SETX, PFN1, APEX1, PON1, FIG4, FUS, SLC10A4
